Gene lists read by software from the paper's tables and supplementary files (Rummagene). Names were converted to human gene symbols, whatever the organism studied; row order is not kept.

Genes (14): ANXA2, APMAP, ATP1B3, BSG, CA12, CD44, CD47, CD59, CD63, HLA-A, ITGA3, ITGB1, LAMP2, NT5E
Column: 41598_2024_Article_69696.nxml-Table_1-Protein_gene

Paper: PMC11333626
